Gene lists read by software from the paper's tables and supplementary files (Rummagene). Names were converted to human gene symbols, whatever the organism studied; row order is not kept.

Genes (200): ABL1 ABL2 ACVR1 AKT1 ALK APC ARID1A ARID1B ASXL1 ASXL2 ATRX BCL11B BCL2 BCL6 BCOR BCR BRAF CALR CAMTA1 CBL CCND1 CCND3 CCR5 CDK4 CDK6 CDKN2A CDKN2B CEBPA CHD7 CIC CREBBP CRLF1 CRLF2 CSF1R CSF3R CTNNB1 DAXX DDX3X DICER1 DNMT3A DUSP22 EBF1 EED EGFR EP300 ERBB2 ERBB3 ERBB4 ESR1 ETV6 EWSR1 EZH2 FAS FBXW7 FGFR1 FGFR2 FGFR3 FGFR4 FLT3 FOSB FUS GATA1 GATA2 GATA3 GLI1 GLI2 GLIS2 GNA11 GNA13 GNAQ H3-3A H3C2 HDAC9 HMGA2 HRAS ID3 IDH1 IDH2 IGF1R IKZF1 IL7R JAK1 JAK2 JAK3 KAT6A KDM4C KDM6A KDR KIT KMT2A KMT2B KMT2C KMT2D KRAS LMO2 MAML2 MAN2B1 MAP2K1 MAP2K2 MDM2 MDM4 MECOM MEF2B MET MLLT10 MN1 MPL MRTFA MSH6 MTOR MYB MYBL1 MYC MYCN MYH11 MYH9 MYOD1 NCOA2 NCOR1 NCOR2 NF1 NF2 NOTCH1 NOTCH2 NOTCH4 NPM1 NR4A3 NRAS NSD2 NT5C2 NTRK1 NTRK2 NTRK3 NUP214 NUP98 NUTM1 NUTM2B PAX3 PAX5 PAX7 PDGFB PDGFRA PDGFRB PHF6 PIK3R1 PLAG1 PPM1D PRPS1 PSMB5 PTCH1 PTEN PTPN11 RAF1 RANBP17 RARA RB1 RECK RELA RET RHOA ROS1 RUNX1 SETBP1 SETD2 SH2B3 SH2D1A SMARCA4 SMARCB1 SMO SOCS2 SS18 SSBP2 STAG2 STAT3 STAT5B STAT6 SUFU SUZ12 TAL1 TCF3 TERT TET2 TFE3 TOP2A TP53 TP63 TPMT TSC1 TSC2 TSLP TSPAN4 UBTF USP6 USP7 WT1 XIAP YAP1 ZMYM3 ZMYND11 ZNF384
Column: 13046_2021_1835_MOESM7_ESM.xlsx-Overlap_of_OCCRA_and_data-Supplementary_Table_S6_Protein-level_correlation_of_OCCRA_genes_in_patients_and_matched_PDXs
Caption: abundance; 47 phosphoproteins, and N Termini matching to 34 proteins (Fig. 5e, Supplementary Table S**6**)  Additional file 7

Genes (108): ABL1 AKT1 ARID1A ARID1B ATRX BCL11B BCL2 BCOR BCR CALR CBL CCND3 CDK4 CDK6 CDKN2A CHD7 CIC CREBBP DAXX DDX3X DICER1 DNMT3A EBF1 EED EP300 ETV6 EWSR1 EZH2 FAS FUS GATA3 GNA11 GNA13 GNAQ H3-3A H3C2 HDAC9 ID3 IDH1 IDH2 IKZF1 IL7R JAK1 JAK2 JAK3 KAT6A KDM6A KMT2A KMT2B KMT2C KMT2D KRAS MAN2B1 MAP2K1 MAP2K2 MDM4 MRTFA MSH6 MTOR MYB MYH11 MYH9 NCOA2 NCOR1 NCOR2 NF1 NF2 NPM1 NRAS NSD2 NT5C2 NUP214 NUP98 PAX5 PHF6 PIK3R1 PRPS1 PSMB5 PTEN PTPN11 RAF1 RB1 RELA RHOA RUNX1 SETD2 SH2D1A SMARCA4 SMARCB1 SOCS2 SS18 SSBP2 STAG2 STAT3 STAT5B STAT6 SUZ12 TAL1 TCF3 TERT TOP2A TSC2 UBTF USP7 XIAP ZMYM3 ZMYND11 ZNF384
Column: 13046_2021_1835_MOESM7_ESM.xlsx-Abs_prot_Log2_ratios_PS_vs_PDX-Gene_name
Caption: abundance; 47 phosphoproteins, and N Termini matching to 34 proteins (Fig. 5e, Supplementary Table S**6**)  Additional file 7

Genes (1383): AAAS AAK1 ABCF1 ABI1 ABI2 ABL2 ABLIM1 ACACA ACAP2 ACIN1 ACLY ACSS2 ACTL6A ADAM17 ADAR ADARB1 ADD1 ADD2 ADD3 ADNP AEBP2 AFDN AFF3 AFTPH AGFG1 AHCTF1 AHDC1 AHNAK AHSG AKAP1 AKAP11 AKAP12 AKAP13 AKAP17A AKAP8L ALDOA ALOX12 AMPD2 ANK1 ANKHD1 ANKIB1 ANKRD11 ANKRD17 ANKRD54 ANKS1A ANKZF1 ANLN ANP32A ANP32B AP3B1 AP3D1 APBB1IP APC API5 APIP APTX ARAF ARFGEF1 ARFGEF2 ARGLU1 ARHGAP1 ARHGAP15 ARHGAP17 ARHGAP25 ARHGAP27 ARHGAP30 ARHGAP4 ARHGAP45 ARHGEF1 ARHGEF18 ARHGEF2 ARHGEF6 ARHGEF7 ARID1A ARID3A ARID4A ARID5B ARK2N ARL6IP4 ARL6IP6 ARPC1B ARPP19 ARPP21 ARRB1 ASMTL ASPSCR1 ATAD2 ATAT1 ATF2 ATF7 ATF7IP ATN1 ATRIP ATRX ATXN2 ATXN2L BABAM1 BACH1 BACH2 BAD BAG4 BAG6 BAHD1 BARD1 BASP1 BAZ1A BAZ1B BAZ2A BAZ2B BBX BCKDHA BCL10 BCL11A BCL11B BCL6 BCL9 BCL9L BCLAF1 BCR BEND5 BET1 BET1L BICD2 BICRA BIN1 BIN2 BIRC6 BLNK BMI1 BNIP2 BOD1L1 BPTF BRAF BRAP BRAT1 BRD1 BRD3 BRD4 BRD7 BRF1 BRMS1 BUD13 C1orf52 C2CD5 C9orf40 C9orf78 CAD CALD1 CAMK2D CAMSAP1 CANX CAP1 CAP2 CARHSP1 CARMIL2 CASC3 CBFA2T3 CBL CBX1 CBX3 CBX8 CC2D1A CCAR1 CCDC137 CCDC149 CCDC6 CCDC61 CCDC82 CCDC86 CCDC9 CCM2 CCNK CCNL1 CCNL2 CCNT2 CCNY CCP110 CCSAP CCT8 CD2BP2 CD34 CD44 CD99 CDC20 CDC5L CDCA5 CDCA7L CDCA8 CDK11A CDK12 CDK13 CDK14 CDK7 CDK9 CDKN1B CDKN2AIP CDS2 CDYL CEBPE CENPB CENPC CENPF CEP131 CEP170 CEP250 CETN2 CFL1 CHAF1A CHAF1B CHAMP1 CHCHD3 CHD1 CHD1L CHD3 CHD4 CHD7 CHD8 CHERP CHMP2B CHRAC1 CHTF18 CIAPIN1 CIT CKAP4 CLASP1 CLASP2 CLASRP CLINT1 CLIP2 CLK3 CLN6 CNOT12 CNOT2 CNOT3 COASY COG3 COIL COPA COPB2 COPRS CPSF4 CPSF7 CRACD CREB1 CREBBP CRTC3 CSNK1E CSTF2T CSTF3 CTDSPL2 CTNND1 CTPS1 CTR9 CTTN CUL4A CUL4B CWC22 CWC25 CWF19L2 CXCR4 CYBA CYFIP1 DAXX DBF4 DBN1 DBNL DBR1 DCAF15 DCAF5 DCP1A DCP1B DDA1 DDB2 DDX17 DDX18 DDX21 DDX23 DDX24 DDX3X DDX5 DDX51 DDX54 DEF6 DEK DENND4B DENND4C DENR DFFA DGCR8 DHCR7 DHX16 DHX57 DHX8 DHX9 DIDO1 DKC1 DLGAP4 DMAP1 DNAH17 DNAJC17 DNAJC5 DNAJC8 DNM1L DNMT1 DNTT DOCK10 DOCK2 DOCK7 DOCK8 DOK1 DOK3 DOT1L DPF2 DPYSL2 DSN1 DTL DTX3L DUT DYNC1LI1 EBAG9 ECT2 EDC3 EEF1D EEF2 EEF2K EFHD2 EIF2A EIF2B4 EIF2B5 EIF3A EIF3B EIF3C EIF3G EIF3M EIF4B EIF4EBP1 EIF4ENIF1 EIF4G1 EIF4G2 EIF4G3 EIF5B ELAVL1 ELF1 ELF4 ELFN2 ELK3 ELOA EMD EML3 EML4 EMSY ENO1 ENSA EP300 EP400 EPB41 EPB41L2 EPB41L4B EPRS1 EPS15 EPS15L1 ERC1 ERCC5 ERCC6L ERG ERICH1 ESCO1 ESF1 ESYT1 ETV6 EVL EXO1 EXOC1 EZH2 FAF1 FAM110A FAM117B FAM169A FAM193A FAM53B FAM76B FAM91A1 FANCI FARP1 FASN FBL FEN1 FGA FIP1L1 FKBP15 FKBP4 FKBP5 FLI1 FLII FLNA FMNL1 FMNL2 FNBP1 FNBP4 FOSL2 FOXK1 FOXK2 FOXL2 FRYL FTH1 FTSJ3 FUBP1 FUNDC2 FXR1 FYN FYTTD1 G3BP1 G3BP2 GAB1 GAB2 GAPVD1 GATA3 GATAD2A GATAD2B GBF1 GFPT1 GIGYF2 GJA1 GLCCI1 GLI3 GLI4 GLYR1 GMIP GMPS GNAS GOLIM4 GP1BB GPATCH8 GPBP1L1 GPRIN1 GPS1 GRAMD1A GRAP2 GRB10 GRID2IP GRIP1 GRK2 GRSF1 GTF2F1 GTF2F2 GTF2I GTF3C1 GTF3C2 GTF3C3 GTPBP1 GTSE1 GYS1 H1-0 H1-10 H1-2 H1-3 H1-4 H1-5 H2AX H3C12 H4C16 HAT1 HBA2 HCFC1 HCLS1 HDAC4 HDAC5 HDAC7 HDGF HDGFL2 HDLBP HECTD1 HECTD4 HECW1 HEMGN HERC1 HEXIM2 HIRIP3 HIVEP2 HJURP HLA-B HMG20A HMGA1 HMGB2 HMGN1 HMGN2 HMGN3 HMGXB4 HNRNPA0 HNRNPA1 HNRNPA2B1 HNRNPA3 HNRNPC HNRNPD HNRNPH1 HNRNPK HNRNPL HNRNPM HNRNPU HNRNPUL1 HNRNPUL2 HP1BP3 HSF1 HSP90AA1 HSP90AB1 HSPA8 HSPB1 HSPD1 HSPH1 HTATSF1 HUWE1 ICE1 IFI16 IGF2BP1 IGF2BP3 IK IKZF1 IKZF2 IKZF4 IL16 IL32 ILF3 IMPDH2 INCENP ING4 ING5 INO80B INPP5D INTS1 INTS12 IQGAP2 IQSEC1 IRAG2 IRF2BP1 IRF2BP2 IRF2BPL IRS2 IRX2 ITGA4 ITGA5 ITGB1BP1 ITPR1 ITPR3 ITSN1 ITSN2 IWS1 JADE1 JADE3 JCAD JMJD1C JPH1 JPT1 JPT2 KANK1 KANSL1 KANSL3 KAT7 KATNA1 KBTBD11 KDM1A KDM1B KDM2A KDM2B KDM5A KHDRBS1 KHSRP KIAA1143 KIF11 KIF15 KIF18B KIF1B KIF20A KIF21B KIF2A KIF2C KIF4A KIFC1 KLC1 KLC2 KLC4 KMT2A KMT2B KMT2D KNOP1 KPNA2 KPNA6 KRI1 KTN1 L3MBTL3 LARP1 LARP4 LARP4B LARP7 LASP1 LAT LAT2 LBR LCK LCP1 LDB1 LENG8 LEO1 LIG1 LIG3 LIMA1 LIMD1 LIMD2 LIN52 LMNA LMNB1 LMNB2 LRMDA LRRC41 LRRFIP1 LRRFIP2 LSM12 LSM14A LSP1 LUC7L LUC7L2 LUZP1 LYAR LYL1 LYN LYSMD2 LZTS2 MACF1 MACO1 MACROH2A1 MAF1 MAGI1 MAML1 MAP1A MAP1B MAP1S MAP2K2 MAP3K1 MAP3K20 MAP3K7 MAP4 MAP4K2 MAP4K4 MAP7D1 MAP7D3 MAPK14 MAPRE2 MAPT MARCKS MARCKSL1 MARK2 MARK3 MATR3 MAVS MCM2 MCM3 MCM4 MCM7 MCMBP MCRIP1 MDC1 MDFIC MECP2 MED1 MEF2A MEF2C MEF2D MEN1 MEPCE MFAP1 MFF MGMT MICAL3 MICALL1 MIDEAS MIEF1 MIOS MIS18BP1 MKI67 MLF2 MLLT1 MLLT10 MME MON1B MORC2 MPHOSPH8 MPRIP MRGBP MSH6 MSL1 MSL3 MSN MTA1 MTA2 MTA3 MTCL1 MTCL2 MTDH MTFR1L MTMR1 MTOR MTSS2 MYB MYBBP1A MYCBP2 MYEF2 MYH10 MYH9 MYLK MYO18A MYO1F MYO9B MZT2B N4BP1 NAA10 NAA30 NADK NAGK NAP1L1 NASP NAV1 NBEAL2 NBN NCAPG NCAPH NCAPH2 NCBP3 NCK1 NCOA2 NCOA3 NCOA5 NCOR1 NCOR2 NDE1 NDRG1 NEK9 NELFB NELFE NFATC2 NFIC NFIL3 NFIX NFKB1 NFRKB NHERF1 NIFK NIPBL NKAP NKAPD1 NKTR NMT1 NOC2L NOL8 NOLC1 NONO NOP14 NOP2 NOP56 NOP58 NOSIP NPAT NPM1 NR2C2 NR3C1 NRBP1 NRDC NSD2 NSD3 NSFL1C NSMCE3 NSUN2 NTHL1 NUCKS1 NUCLEOLIN NUDC NUDT5 NUF2 NUFIP2 NUMA1 NUMB NUP107 NUP133 NUP153 NUP155 NUP210 NUP214 NUP35 NUP50 NUP88 NUP98 OBI1 OGFR ORC6 OSBP OSBPL11 OSBPL1A OTUD4 OXSR1 P2RY8 PA2G4 PABIR1 PABIR2 PACS2 PACSIN3 PAG1 PAICS PAK1 PAK2 PALM PALM2AKAP2 PANK2 PAPOLA PAPOLG PARN PARP1 PATL1 PAXX PBDC1 PBRM1 PBX2 PBXIP1 PCBP1 PCBP2 PCF11 PCM1 PCNP PDCD4 PDHA1 PDLIM1 PDS5A PDS5B PEA15 PELP1 PEX19 PEX5L PFKFB2 PFKL PFKP PGM1 PGM2L1 PGRMC1 PHACTR4 PHF10 PHF11 PHF2 PHF20 PHF3 PHF6 PHF8 PHIP PHLDB2 PHRF1 PI4KA PIEZO1 PIK3AP1 PIKFYVE PIMREG PKN1 PKN2 PLCB2 PLCB3 PLCG1 PLCL2 PLEC PLEKHF2 PLIN3 PML PNISR PNKP PNN POGZ POLA1 POLD3 POLR2A POLR3G POU2F1 PPA2 PPAN PPFIA1 PPFIBP1 PPHLN1 PPIG PPIP5K2 PPP1CA PPP1R10 PPP1R12A PPP1R12C PPP1R18 PPP1R35 PPP1R7 PPP2R5A PPP2R5E PPP4R2 PPP4R3A PRAG1 PRDM2 PRKAA1 PRKAR1A PRKAR1B PRKAR2B PRKCB PRKCD PRKCG PRKD2 PRKDC PRKRA PRMT2IP PROSER2 PRP4K PRPF3 PRPF38A PRPF38B PRPF40A PRPSAP2 PRRC2A PRRC2B PRRC2C PRX PSD3 PSD4 PSIP1 PSMA3 PSMB10 PSMD1 PSMD2 PSME3IP1 PSMF1 PTBP1 PTDSS1 PTDSS2 PTGES3 PTPN2 PTPRC PTPRCAP PUM1 PUM2 PWP1 PWWP2A PXK PYGO2 R3HDM1 R3HDM2 RAB11FIP5 RAB1A RABEP1 RABGAP1L RABGEF1 RAD18 RAD23B RAD51AP1 RAD51AP2 RAD54L2 RAI1 RALBP1 RALY RANBP2 RANBP3 RAP1GAP2 RAPGEF2 RAPGEF6 RASAL3 RASGRP2 RASSF2 RAVER1 RB1 RBBP5 RBBP6 RBBP8 RBL2 RBM10 RBM12B RBM14 RBM15 RBM15B RBM17 RBM25 RBM26 RBM33 RBM34 RBM39 RBM42 RBM6 RBM8A RBMX RBMX2 RCC1 RCOR1 RCSD1 REPS1 RERE REST RFC1 RFTN1 RFX7 RGS14 RHBDF2 RIC1 RICTOR RIF1 RIPOR2 RMDN3 RNF123 RNF169 RNF20 RNF31 RNPS1 ROCK1 RPL11 RPL12 RPL13 RPL14 RPL19 RPL21 RPL23A RPL34 RPL37A RPL4 RPRD1B RPRD2 RPS27 RPS3 RPS3A RPS6 RPS6KA3 RPS6KB1 RPTOR RPUSD2 RRAS2 RRBP1 RREB1 RRM2 RRP1B RRP36 RRP8 RSF1 RSL1D1 RSRC1 RSRC2 RTN4 RUBCN RUNX1 RYBP SAAL1 SAFB SAMD1 SAMHD1 SAMSN1 SAP30BP SART1 SART3 SASH3 SATB1 SCAF1 SCAF11 SCAF8 SCAMP2 SCAMP3 SCFD1 SCML2 SCRIB SCYL2 SDE2 SEC16A SEC22B SEC31A SEC61B SEC62 SENP1 SENP7 SERBP1 SET SETD1A SETD2 SETDB1 SF3B1 SF3B2 SFPQ SGO1 SGPP1 SGTA SH2D3C SH3GL1 SH3KBP1 SH3PXD2A SHANK3 SHROOM3 SIN3A SIPA1L1 SIRT1 SKA3 SKIC2 SKP1 SLA SLAIN2 SLC12A7 SLC16A1 SLC38A1 SLC4A7 SLC66A2 SLC9A1 SLF2 SLK SLTM SLU7 SMARCA2 SMARCA4 SMARCA5 SMARCAD1 SMARCC1 SMARCC2 SMARCD2 SMC3 SMC4 SNIP1 SNRNP200 SNRNP27 SNRNP70 SNTB1 SNTB2 SNW1 SNX17 SNX2 SON SORBS3 SP110 SP4 SPDL1 SPEN SPINDOC SPN SPTAN1 SPTBN1 SPTBN2 SQSTM1 SRC SRFBP1 SRP19 SRP72 SRPK2 SRRM1 SRRM2 SRRT SRSF1 SRSF10 SRSF11 SRSF2 SRSF3 SRSF4 SRSF5 SRSF6 SRSF7 SRSF9 SSB SSBP2 SSBP3 SSH2 SSR3 SSRP1 STARD3NL STIM1 STIM2 STIP1 STK10 STK11 STK11IP STK39 STMN1 STRIP1 STT3B STUB1 SUDS3 SUPT5H SURF6 SUV39H1 SUV39H2 SYAP1 SYMPK SYNE1 SYNPO SYNRG SYVN1 SZRD1 TACC3 TADA3 TAF12 TAF15 TAF3 TAF7 TAGLN2 TAOK3 TASOR TBC1D1 TBC1D10A TBC1D10B TBC1D10C TBC1D4 TBC1D5 TBC1D9B TCEA1 TCEAL3 TCF12 TCF20 TCF3 TCF4 TCOF1 TERF2 TERF2IP TEX2 TFAP4 TFDP1 TFPT THOC1 THOC2 THRAP3 TICRR TJAP1 TJP2 TLE3 TLE4 TLN1 TMCC2 TMEM11 TMEM201 TMEM230 TMEM245 TMPO TMSB4X TMX1 TNIP1 TOMM70 TOP2A TOP2B TOPBP1 TOPORS TOR1AIP1 TP53BP1 TP53BP2 TP53I11 TPD52 TPD52L2 TPI1 TPR TPX2 TRA2A TRA2B TRAFD1 TRAM1 TRAPPC12 TREX1 TRIM22 TRIM24 TRIM28 TRIP12 TRIR TRRAP TSC2 TSC22D4 TTC33 TTC7A TUBA1B TUBB TXNRD1 U2AF2 U2SURP UBA1 UBAC1 UBAP2L UBASH3B UBE2J1 UBE2O UBE4B UBQLN1 UBR4 UBR5 UBTF UCK2 UFL1 UHRF1 UIMC1 UNC45A UNG UPF1 USP1 USP10 USP14 USP15 USP24 USP36 USP39 USP4 USP42 USP7 UTP14A UTP18 UTP20 VAPB VASP VCPIP1 VDAC1 VDAC2 VGLL4 VIM VIPAS39 VIRMA VPS4B VRK3 WAC WAPL WDR20 WDR37 WDR43 WDR44 WDR77 WEE1 WFS1 WIPF1 WIPI2 WIZ WRAP53 WRN WRNIP1 WTAP WWC3 WWP2 XPO4 XRCC1 XRCC6 XRN2 YBX1 YBX3 YEATS2 YRDC YTHDC1 YY1 ZAP70 ZBED1 ZBTB21 ZBTB7A ZC3H13 ZC3H14 ZC3H18 ZC3H4 ZC3HAV1 ZC3HC1 ZCCHC8 ZDHHC5 ZEB2 ZFC3H1 ZFP69B ZFP91 ZHX2 ZKSCAN1 ZKSCAN8 ZMYM2 ZMYM3 ZMYM4 ZMYND8 ZNF106 ZNF148 ZNF185 ZNF217 ZNF22 ZNF316 ZNF318 ZNF326 ZNF362 ZNF423 ZNF451 ZNF579 ZNF592 ZNF608 ZNF609 ZNF618 ZNF638 ZNF644 ZNF652 ZNF687 ZNF740 ZNF768 ZNF787 ZNRF2 ZRANB2 ZRSR2 ZYX
Column: 13046_2021_1835_MOESM16_ESM.xlsx-Supplementary_Dataset_S5-Additional_File_5_Quantified_phosphosites_Spectronaut_and_Peptide_Collapse_PlugIn_output_file; 13046_2021_1835_MOESM16_ESM.xlsx-Supplementary_Dataset_S5-Unnamed_53; 13046_2021_1835_MOESM2_ESM.xlsx-Scatterplot-Phosphosite-Unnamed_1
Caption: phophopeptides were exported from Spectronaut and processed with the Peptide Collapse PlugIn (version v1.4.1) [2**5**]  Additional file 16

Genes (1905): AAR2 AARS1 AARS2 ABCF1 ABHD5 ABI3 ACAA1 ACAA2 ACACA ACADM ACADVL ACAT1 ACAT2 ACIN1 ACLY ACOT13 ACOT7 ACOX3 ACSL1 ACSS1 ACTA1 ACTB ACTBL2 ACTG1 ACTN1 ACTN4 ACTR2 ACTR3 ACY1 ADAM23 ADAR ADD3 ADISSP ADK ADPRS ADRM1 ADSL ADSS2 AFG3L2 AGPS AHCYL2 AHNAK AHSG AIMP1 AIMP2 AIP AK2 AK3 AKAP17A AKR1A1 AKR7A2 ALB ALDH18A1 ALDH9A1 ALDOA ALKBH4 ALKBH5 ALYREF ANAPC10 ANAPC7 ANKRD17 ANKRD40 ANKRD54 ANKS1A ANO6 ANP32A ANP32B ANP32E ANXA1 ANXA11 ANXA2 ANXA3 ANXA4 ANXA6 ANXA7 AP3D1 AP4B1 APEH APEX1 API5 APMAP APRT ARFGAP2 ARFGAP3 ARFGEF2 ARFIP1 ARGLU1 ARHGAP15 ARHGAP19 ARHGAP25 ARHGAP4 ARHGAP45 ARHGAP9 ARHGDIA ARHGDIB ARHGEF1 ARHGEF18 ARHGEF2 ARHGEF7 ARID1A ARL14EP ARL6IP4 ARL6IP5 ARLN ARMC1 ARNT ARPC2 ARPC3 ARPC4 ARPC5 ARPP19 ARPP21 ASL ASPSCR1 ASRGL1 ATF7 ATG4B ATIC ATP13A1 ATP2A3 ATP5F1A ATP5F1B ATP5F1C ATP5F1D ATP5IF1 ATP5ME ATP5PB ATP5PF ATP5PO ATP6V1B2 ATXN2L AUP1 AURKB AZU1 BABAM1 BABAM2 BAG2 BAG5 BAK1 BANF1 BAX BAZ2A BBX BCAS2 BCKDHB BCL11B BCL6 BID BLOC1S2 BLOC1S5 BOD1L1 BOLA2 BOLA3 BPI BPNT1 BPNT2 BRD3 BRI3BP BTBD2 BTF3 BUB3 BUD13 BYSL BZW1 BZW2 C1QBP C1orf198 C1orf50 C1orf87 C5orf24 C6orf163 C8orf33 CA2 CABLES2 CAD CALD1 CALR CAMLG CAMP CANX CAP1 CAP2 CAPG CAPN1 CAPN3 CAPNS1 CAPRIN1 CAPZA1 CAPZA2 CAPZB CARHSP1 CARM1 CARS1 CASP2 CASP6 CASP7 CAST CAT CAVIN2 CBFB CBLL1 CCAR2 CCDC12 CCDC86 CCDC9 CCNA2 CCNL2 CCT2 CCT3 CCT6A CD19 CD34 CD38 CD3D CD3G CD74 CD99 CDC42 CDC50A CDC5L CDH4 CDK12 CDK5RAP2 CDK5RAP3 CDK6 CDKN2AIP CDKN2C CDS2 CDV3 CENPC CENPF CENPP CENPS CENPT CENPW CENPX CEP170 CEP43 CEP57 CEP89 CETN2 CFL1 CHAMP1 CHCHD3 CHCHD5 CHD4 CHERP CHI3L1 CHMP1B CHMP4A CHPT1 CHRAC1 CIAO1 CIAO2B CINP CIRBP CIZ1 CKS1B CLASP2 CLC CLCN3 CLIC1 CLPB CLPTM1 CLTA CLTB CMAS CMBL CMC1 CMTM6 CMTM7 CNBP CNN2 CNN3 CNOT9 CNPY4 COA3 COA4 COG1 COG5 COL6A2 COMMD5 COMMD8 COPA COPB1 COPRS COQ7 COQ8A CORO1A COTL1 COX15 COX4I1 COX5A COX5B COX6A1 COX6B1 COX6C CPPED1 CPSF7 CPT2 CPVL CRAT CREB1 CREBBP CRISP3 CRKL CRMP1 CRNKL1 CROT CRTC2 CRYZ CS CSE1L CST7 CSTB CSTF2 CSTF2T CTBP2 CTDP1 CTNNA3 CTNNBL1 CTSG CUL3 CUTA CWC15 CWC22 CYB561D2 CYB5A CYB5B CYBC1 CYC1 CYGB CYREN CYRIB CYTH1 DAD1 DAP DAP3 DARS1 DBI DBN1 DCP1B DCPS DCTN1 DCTN2 DCTPP1 DDA1 DDAH2 DDX17 DDX18 DDX21 DDX23 DDX24 DDX31 DDX39B DDX3X DDX42 DDX47 DDX5 DDX50 DDX52 DDX54 DEF6 DEFA1 DEFA3 DEK DENND11 DFFA DGUOK DHCR7 DHX16 DHX36 DHX9 DIABLO DIAPH1 DIDO1 DKC1 DLAT DLG3 DLST DNAAF5 DNAH2 DNAJA1 DNAJB1 DNAJB6 DNAJC11 DNAJC7 DNAJC8 DNAJC9 DNLZ DNMBP DNPH1 DNTTIP1 DOCK8 DOT1L DPF2 DPH1 DPH2 DPP3 DPY30 DPYSL2 DR1 DSTN DUT DYNC1H1 DYNC1I1 DYNC1I2 DYNC2H1 DYNLT3 DYSF E2F4 EARS2 EBF1 EBNA1BP2 EBP ECH1 ECHDC1 ECHS1 ECI1 ECM1 ECPAS ECSIT ECT2 EDC4 EDF1 EEF1A2 EEF1D EEF1G EEF2 EFHD2 EGLN1 EHMT1 EIF1 EIF2B4 EIF2B5 EIF2S1 EIF3A EIF3B EIF3C EIF3D EIF3E EIF3F EIF3I EIF3J EIF3K EIF3L EIF3M EIF4A1 EIF4A2 EIF4A3 EIF4B EIF4E EIF4EBP1 EIF4EBP2 EIF4G1 EIF4G2 EIF4H ELANE ELAVL1 ELMO1 ELP3 EMC4 EMC6 EMC7 EMG1 ENAH ENG ENGASE ENO1 ENO2 ENSA ENY2 EP300 EPB41L2 EPG5 EPS15 ERAP1 ERH ERO1A ERP29 ERP44 ESF1 ESYT1 ETF1 ETV6 EVL EWSR1 EXOC4 EXOC6 EXOC8 EXOG EXOSC3 EXOSC4 EXOSC5 EXOSC8 EXOSC9 EZR F11R F8A1 FABP5 FADD FADS1 FAF2 FAH FAM107B FAM50A FARSA FASN FASTKD4 FAU FBL FBP1 FBXO9 FDPS FECH FERMT3 FGA FGB FHL1 FIP1L1 FKBP11 FKBP1A FKBP4 FKBP5 FKBP8 FLII FLNA FLNB FMC1 FMNL1 FMR1 FN1 FOXK1 FOXO1 FOXP4 FPGS FSCN1 FTH1 FUBP1 FUBP3 FUS FUT7 FXN FXR1 FXR2 FYB1 G3BP1 G6PD GABPB1 GALC GALK1 GALNT2 GALT GAMT GAN GANAB GAPDH GAPVD1 GAS2 GATAD2A GATM GCA GCDH GCN1 GDI2 GEMIN7 GET4 GFER GFM1 GGPS1 GIMAP4 GIPC1 GKAP1 GLB1 GLDC GLO1 GMFG GMIP GMPS GNAI2 GNAS GNB1 GNB1L GNB5 GNG12 GNG2 GNG7 GNL1 GOLGA3 GOSR1 GOSR2 GOT2 GPATCH4 GPD2 GPHN GPI GPKOW GPN1 GPX1 GPX7 GRAMD1A GRIPAP1 GRN GSDMD GSK3A GSN GSR GSTK1 GTF2A1 GTF2E1 GTF2F1 GTF2I GTF3C5 GTPBP3 GTPBP4 GUSB GZMA H1-0 H1-10 H1-2 H1-3 H1-4 H1-5 H2AX H2AZ1 H2AZ2 H2BC12L H2BC15 H2BC26 H3-3A H4C1 HACD2 HACD3 HADH HADHA HADHB HBA1 HBB HCFC1 HCLS1 HDAC10 HDAC4 HDDC2 HDGF HDGFL2 HDLBP HEATR1 HEATR6 HEBP2 HECTD3 HECW2 HERC4 HGS HIF1AN HIGD1A HINT1 HINT2 HIP1R HIRIP3 HIVEP2 HLA-A HLA-B HLA-DPB1 HLA-DQB1 HLA-DRA HMBOX1 HMG20B HMGA1 HMGB1 HMGB2 HMGCL HMGN1 HMGN2 HMGN3 HMGN4 HMOX2 HNRNPA0 HNRNPA1 HNRNPA2B1 HNRNPA3 HNRNPAB HNRNPC HNRNPD HNRNPF HNRNPH1 HNRNPH2 HNRNPH3 HNRNPK HNRNPL HNRNPM HNRNPR HNRNPU HNRNPUL1 HNRNPUL2 HP HP1BP3 HRNR HS1BP3 HSD17B4 HSDL2 HSF1 HSP90AA1 HSP90AB1 HSP90B1 HSPA4 HSPA5 HSPA8 HSPA9 HSPB1 HSPD1 HSPH1 HTATIP2 HTATSF1 HUWE1 HVCN1 HYCC2 HYOU1 HYPK IARS2 ICAM1 ICAM3 IDE IDH1 IDH2 IDH3G IFI16 IFITM2 IFT80 IGBP1 IGF2R IK IL16 ILF2 ILF3 ILK IMMT INF2 ING3 INIP INO80C INPP5D INSR INTS10 INTS3 IP6K1 IQGAP1 IRAG2 IRAK4 IRF2BP2 IRS2 ISCA2 IST1 ITGAL ITGAM ITGB2 ITGB3 ITPRID2 ITPRIP IVD JCHAIN JMJD1C JMJD7 JOSD2 JPT1 JPT2 KANSL1 KARS1 KAT2A KAT8 KBTBD11 KCNAB2 KCTD10 KCTD5 KDM3B KDM5B KDM8 KDR KEAP1 KGD4 KHDC4 KHDRBS1 KHSRP KIF18B KIF1B KIF22 KIF2C KMT2A KMT2B KPNA1 KPNA2 KPNA3 KPNA4 KPNA6 KRR1 KRT1 KRT10 KRT9 KTN1 KYAT1 LAGE3 LAMTOR4 LAP3 LARP4B LARP7 LASP1 LAT LAT2 LBH LBR LCP1 LDHA LDLRAP1 LEF1 LEMD3 LGALS1 LGALS3BP LIMD1 LIMD2 LMAN1 LMAN2 LMAN2L LMNA LMNB1 LMNB2 LRBA LRCH4 LRPPRC LRRC47 LRRC59 LRRC8C LRRFIP1 LSM12 LSM3 LSM7 LSM8 LSP1 LTA4H LTF LUZP1 LYPLA1 LYPLA2 LYPLAL1 LYRM7 LYSMD2 LYZ LZTFL1 LZTR1 MAGED2 MAGOH MAGOHB MAN2B1 MANF MAP1A MAP1B MAP2K4 MAP2K5 MAP2K7 MAP4 MAP7D3 MAPK1 MAPK14 MAPK3 MAPKAPK3 MAPKBP1 MAPRE1 MARS2 MASTL MATR3 MAVS MAZ MBD4 MBNL1 MBNL3 MBOAT1 MCFD2 MCM2 MCM3 MCM4 MCM5 MCM6 MCM7 MCMBP MCRS1 MEA1 MEAF6 MECR MED11 MED15 MED30 MED31 MED9 MEF2C MEFV MEGF8 MEN1 MESD METAP2 METTL14 METTL26 METTL2A MFAP1 MGMT MICOS10 MIDEAS MIEN1 MIF MKLN1 MKRN2 MLLT1 MLXIP MLYCD MME MMUT MNDA MOB4 MOGS MPDU1 MPHOSPH8 MPO MPP1 MPRIP MRE11 MRPL13 MRPL15 MRPL17 MRPL18 MRPL4 MRPL46 MRPL49 MRPS18A MRPS2 MRPS22 MRPS27 MRPS28 MRPS30 MRPS33 MRPS35 MSH2 MSL2 MSN MSRA MTA1 MTA2 MTCL2 MTDH MTERF4 MTHFD1 MTHFD2 MTHFS MTM1 MTMR1 MUC3A MVB12A MVP MYADM MYBBP1A MYCBP MYDGF MYEF2 MYG1 MYH10 MYH9 MYL12B MYL6 MYO18A MYO5A MYO5C MYO9B MZB1 N4BP1 NAA38 NACA NACC1 NAGK NANS NAP1L1 NAP1L4 NAPA NARS1 NASP NAT10 NCAPD2 NCAPH NCBP3 NCF4 NCOA2 NCOA5 NDUFA13 NDUFA8 NDUFAB1 NDUFAF1 NDUFAF2 NDUFAF3 NDUFAF7 NDUFB10 NDUFB2 NDUFB4 NDUFB6 NDUFB8 NDUFB9 NDUFS2 NDUFS3 NDUFS7 NDUFS8 NDUFV1 NDUFV2 NECAP2 NEMP2 NET1 NFKB1 NFKB2 NFXL1 NHERF1 NHP2 NIFK NIN NIP7 NIPA1 NIPBL NIPSNAP1 NLGN4X NMD3 NOL6 NOL9 NONO NOP10 NOP16 NOP2 NOP56 NOP58 NPM1 NPM3 NPR3 NPY NR2C2AP NR3C1 NRBF2 NSDHL NSFL1C NSUN2 NUBP1 NUBP2 NUBPL NUCKS1 NUCLEOLIN NUDC NUDCD1 NUDT16L1 NUDT19 NUDT3 NUMA1 NUP133 NUP153 NUP155 NUP160 NUP188 NUP205 NUP210 NUP214 NUP50 NUP88 NUSAP1 NXF1 OARD1 OAS3 OAT OGA OGFOD1 OGFR OGT OLA1 OLFM4 ORMDL3 OSBPL8 OSBPL9 OSTF1 OTUB1 OTUD4 OXCT1 OXSR1 P4HB PA2G4 PABIR2 PABPC1 PABPN1 PACS1 PACSIN2 PAF1 PAFAH1B1 PAFAH1B2 PAFAH1B3 PAICS PAK1 PAK2 PALM PALM2AKAP2 PARP1 PAX5 PAXBP1 PAXIP1 PAXX PBXIP1 PC PCBP1 PCBP2 PCF11 PCGF1 PCIF1 PCLAF PCMT1 PCNA PCNP PCYT1A PDAP1 PDCD11 PDCD5 PDCL3 PDE12 PDHA1 PDHB PDIA3 PDIA4 PDIA5 PDIA6 PDIK1L PDK1 PDK3 PDLIM1 PDS5A PDS5B PEBP1 PELP1 PEX11B PEX14 PEX19 PFAS PFKFB2 PFKL PFKP PFN1 PGAM5 PGD PGK1 PGLYRP1 PGM1 PGM2 PGP PHB2 PHF5A PHF6 PHGDH PHIP PHLPP1 PHYKPL PIGR PIGS PIK3AP1 PIK3CD PIK3R1 PIKFYVE PIP4K2B PITPNA PITPNB PITRM1 PKLR PKM PKN1 PLCG2 PLEC PLEKHF1 PLG PLIN2 PLIN3 PLK1 PLPBP PLRG1 PMF1 PML PMPCB PNKD PNN PNO1 POGLUT3 POGZ POLD2 POLDIP3 POLE3 POLE4 POLR1C POLR1D POLR1G POLR2A POLR2B POLR2E POLR2I POLR3F POLRMT POTEF PPA1 PPA2 PPCS PPIA PPIB PPID PPIF PPIH PPM1F PPM1G PPME1 PPP1CA PPP1CB PPP1CC PPP1R11 PPP1R12C PPP1R13L PPP1R14B PPP1R14C PPP1R18 PPP1R9B PPP2R1A PPP2R5E PPP3CA PPP4C PPP4R2 PPP6C PPP6R3 PPTC7 PPWD1 PQBP1 PRDX4 PRDX6 PREP PREPL PRG2 PRKAA1 PRKAR1A PRKCA PRKCB PRKCSH PRKDC PRKX PRMT3 PRMT5 PRP4K PRPF39 PRPF6 PRPF8 PRR14 PRRC1 PRRC2A PRRC2C PRTN3 PSIP1 PSMA3 PSMA5 PSMB10 PSMB4 PSMB6 PSMB9 PSMC2 PSMC5 PSMD11 PSMD3 PSMD4 PSME1 PSME2 PSME3IP1 PSPC1 PSPH PSTPIP1 PTAR1 PTBP1 PTCD1 PTGES3 PTGR3 PTK2B PTK7 PTMA PTMS PTP4A2 PTPMT1 PTPN1 PTPN11 PTPN14 PTPN18 PTPN2 PTPRC PTPRCAP PTTG1 PUM1 PUM2 PUS7 PWP2 PYGB PYGL QDPR QTRT1 RAB12 RAB21 RAB32 RAB3D RAB5C RAB6A RABEP1 RABEP2 RABIF RAC2 RACGAP1 RACK1 RAD21 RAD23A RAD23B RAD50 RALA RALY RAN RANBP1 RANBP9 RAPGEF1 RARS1 RASA2 RASAL3 RAVER1 RAVER2 RBBP4 RBBP7 RBM10 RBM14 RBM22 RBM25 RBM3 RBM33 RBM34 RBM39 RBM4 RBM42 RBM45 RBM7 RBM8A RBMX RBMX2 RBX1 RC3H2 RCAN1 RCC2 RCN2 RCSD1 REL REPIN1 RER1 RESP18 REST RETN RETREG3 REV3L REXO2 RFC1 RFC5 RFT1 RFX5 RGN RGS10 RGS20 RHOG RIMOC1 RING1 RIOX1 RIPOR2 RMI1 RMI2 RMND5A RNASE2 RNASE3 RNASEH2A RNASEH2B RNASEH2C RNF115 RNF121 RNF126 RNF20 RNF40 RNF5 RNH1 RNPEP RO60 ROCK2 ROGDI RPA1 RPA2 RPA3 RPAP2 RPIA RPL10A RPL11 RPL12 RPL13 RPL13A RPL14 RPL15 RPL17 RPL18 RPL18A RPL19 RPL21 RPL22 RPL24 RPL28 RPL29 RPL30 RPL31 RPL32 RPL35A RPL37 RPL39 RPL4 RPL5 RPL7 RPL7A RPL9 RPN1 RPN2 RPRD2 RPS10 RPS11 RPS14 RPS15 RPS18 RPS19 RPS2 RPS20 RPS21 RPS24 RPS27 RPS29 RPS3 RPS3A RPS6 RPS7 RPS8 RPSA RPUSD2 RRBP1 RRM1 RRP1B RRP9 RSL1D1 RTCA RTF1 RTF2 RTN4 RUNX1 RUSF1 RUVBL1 RUVBL2 RWDD4 RYR2 S100A11 S100A9 SAE1 SAFB SAFB2 SAMHD1 SAP30 SART1 SART3 SASH3 SCAF11 SCAF8 SCAI SCAMP3 SCFD1 SCLY SCML2 SCO2 SDHB SDHC SDHD SEC22B SEC23A SEC23B SEC24B SEC31A SEC61B SEC61G SEL1L SELENOK SELENOO SELENOT SENP3 SEPHS2 SERBP1 SERF2 SERPINB1 SERPINB9 SERPINH1 SF1 SF3A2 SF3A3 SF3B1 SF3B2 SF3B4 SF3B6 SFPQ SFXN1 SFXN2 SFXN4 SH2D1A SH3BGRL3 SH3GLB2 SH3KBP1 SHC1 SHCBP1 SHKBP1 SHMT2 SHPK SHROOM3 SIN3B SIPA1 SIRAL2 SIRT1 SKAP1 SLAIN2 SLC12A2 SLC15A4 SLC1A4 SLC25A11 SLC25A12 SLC25A13 SLC25A24 SLC25A3 SLC25A5 SLC25A6 SLC2A5 SLC35A2 SLC35B1 SLC35E1 SLC38A2 SLC3A2 SLC4A1 SLC7A5 SLCO3A1 SLTM SLU7 SMAD2 SMARCA4 SMARCC1 SMARCC2 SMARCE1 SMC1A SMC3 SMC4 SMCHD1 SMG9 SMIM1 SMIM24 SMN1 SMU1 SMYD2 SNAP23 SNAP29 SNAPIN SND1 SNRNP200 SNRNP40 SNRNP70 SNRPA SNRPB SNRPD2 SNRPF SNTB1 SNW1 SNX1 SNX12 SNX17 SNX2 SNX27 SNX3 SNX30 SNX5 SNX6 SOAT1 SON SORBS3 SORD SOX11 SP100 SP140L SP3 SPAG7 SPAG9 SPART SPATS2L SPCS2 SPCS3 SPN SPTA1 SPTAN1 SPTB SPTBN1 SPTBN2 SQOR SRC SREK1IP1 SRI SRM SRP14 SRP68 SRP72 SRPK1 SRRM2 SRSF1 SRSF10 SRSF11 SRSF2 SRSF3 SRSF4 SRSF5 SRSF6 SRSF9 SS18 SSBP1 SSBP2 SSBP3 SSRP1 ST7 STAG1 STAMBP STARD3NL STAT3 STAT5A STIP1 STK10 STK38 STMN1 STOM STRN3 STT3A STT3B STX7 SUB1 SUCLA2 SUGT1 SUMF2 SUN2 SUPT16H SUPT4H1 SYF2 SYMPK SYNGR1 SYNGR2 SYNPO SZRD1 TAF12 TAF15 TAF4 TAF7 TAF8 TAF9B TAGLN2 TAOK1 TAP1 TAPT1 TARDBP TARS1 TARS3 TASOR TASP1 TAX1BP3 TBC1D1 TBC1D10B TBC1D22A TBC1D5 TBCA TBCC TBCE TBL1XR1 TBL3 TCEA1 TCEAL4 TCEAL5 TCERG1 TCF3 TCIRG1 TCL1A TCN1 TCP1 TDP2 TECR TERF1 TERF2 TERF2IP TFAM TFB1M TFDP2 TFIP11 TFRC THOC3 THOC5 THOC7 THRAP3 THUMPD1 TIA1 TIMM8B TIMMDC1 TIPRL TJAP1 TK1 TKT TLE3 TLN1 TMCO1 TMED10 TMED8 TMED9 TMEM126B TMEM209 TMEM214 TMEM245 TMEM254 TMEM256 TMEM258 TMEM259 TMEM263 TMEM41B TMEM43 TMEM70 TMOD3 TMPO TMSB10 TMSB4X TMX1 TMX4 TNPO1 TNS3 TOLLIP TOMM22 TOMM34 TOMM40 TOMM70 TOP1 TOP2B TOR1AIP1 TP53I11 TP53INP1 TPD52L2 TPM3 TPM4 TPP1 TPR TRA2A TRA2B TRABD TRHDE TRIAP1 TRIM24 TRIM28 TRIM32 TRIM33 TRIP12 TRIR TRMT13 TRMT6 TRPC4AP TSC22D2 TSEN34 TSEN54 TSFM TSNAX TSPYL1 TSSK1B TSTD1 TTC9C TTLL12 TTYH3 TUBA4A TUBB TUFM TUT1 TUT7 TWF2 TXN2 TXNL1 TXNRD3 TYMS TYSND1 U2AF2 U2SURP UBA1 UBA2 UBA3 UBA7 UBAC2 UBAP2 UBAP2L UBASH3B UBE2C UBE2I UBE2J1 UBE2K UBE2L3 UBE2S UBE2V1 UBE2V2 UBE4B UBFD1 UBL5 UBQLN2 UBQLN4 UBR2 UBR7 UBTF UBXN1 UBXN6 UFC1 UFD1 UFL1 UGP2 UGT3A2 UHRF1 UNC119B UNC45A UPF1 UQCRB UQCRC1 UQCRQ URI1 USP10 USP15 USP5 VAMP2 VAMP3 VAMP8 VAPA VARS1 VARS2 VASP VAT1 VAT1L VBP1 VCL VCP VDAC1 VDAC2 VIM VMA21 VPREB1 VPS33A VPS51 VPS52 VRK1 VTN WAS WASHC4 WDR1 WDR12 WDR37 WDR5 WDR77 WDR82 WDTC1 WFS1 WRN WRNIP1 WTAP XPA XPO1 XPOT XRCC5 XRCC6 XRN2 YARS1 YARS2 YBX1 YBX3 YIF1B YIPF3 YIPF6 YLPM1 YTHDC1 YTHDF2 YWHAB YWHAE YWHAG YWHAH YWHAQ YWHAZ YY1 ZC3H14 ZC3H15 ZC3HAV1 ZCCHC3 ZFR ZMYM2 ZNF24 ZNF316 ZNF326 ZNF346 ZNF512 ZNF574 ZNF598 ZNF618 ZNF638 ZNF668 ZNF689 ZNHIT6
Column: 13046_2021_1835_MOESM14_ESM.xlsx-Additional_File_3-Unnamed_2
Caption: Spectronaut output for 6**3**  Additional file 14

Paper: PMC7958471 (part 1 of 2)
